Source: Rummagene, which extracts columns of genes from supplementary tables. Genes are given as human symbols even where the study used another organism, and not in the table's order.

Genes (59): ABCB1 ABCB11 ABCC1 ABCC2 ABCC4 ABCG2 ABL1 ABL2 ALK BCL2 BCR BRAF CDK4 CDK6 CHEK1 CYP1A1 CYP1A2 CYP1B1 CYP2B6 CYP2C19 CYP2C8 CYP2C9 CYP2D6 CYP3A4 CYP3A5 CYP3A7 DDR1 DDR2 EGFR ERBB2 FGFR1 FLT1 FLT3 FLT4 HDAC1 HSP90AA1 HSP90AB1 IGF1R KDR KIT MAP2K1 MAP2K2 MAPK1 MAPK3 MDM2 MET NR1I2 PDGFRB RAF1 RALBP1 RET SRC TAP1 TOP1 TOP1MT TUBB1 UGT1A1 UGT1A9 XIAP
Column: 12920_2018_449_MOESM2_ESM.xlsx-Sheet1-Symbol
Caption: public resources (i.e. MetaCore, DrugBank and original CCLE publication) for all drugs (Additional file **2**)  Target genes of CCLE drugs. (XLSX 16 kb)

Paper: PMC6357358
